Paper: PMC8826576
Gene lists read by software from the paper's tables and supplementary files (Rummagene). Names were converted to human gene symbols, whatever the organism studied; row order is not kept.

Column: Table1.XLS-TABLE1-name; Table1.XLS-TABLE1-shared_name; fcell-09-797047.nxml--Name
Caption: Click here for additional data file
Genes (5): GAA, GNS, HEXA, MAN2B1, NAGLU
